Paper: PMC4417118
Source: Rummagene, which extracts columns of genes from supplementary tables. Genes are given as human symbols even where the study used another organism, and not in the table's order.

Column: supp_gr.182444.114_Supplemental_Target_List.xlsx-Tabelle1-Human
Caption: Supplemental Material
Genes (28): ATXN1, CASP6, CFLAR, CRMP1, DNAJB1, DNAJB6, DNM1, DPYSL2, DPYSL3, DPYSL4, DPYSL5, GIT1, HDAC1, HMGA1, HMGB1, HMGB2, HSF1, HSF2, HSPA1A, HTT, KLF6, PACSIN1, PRKCZ, PRPF40A, ROCK1, SP1, SYNJ1, TARDBP

Column: supp_gr.182444.114_Supplemental_Target_List.xlsx-Tabelle1-Unnamed_2
Caption: Supplemental Material
Genes (28): ATXN1, CASP6, CFLAR, CRMP1, DNAJB1, DNAJB6, DNM1, DPYSL2, DPYSL3, DPYSL4, DPYSL5, GIT1, HDAC1, HMGA1, HMGB1, HMGB2, HSF1, HSF2, HSPA4, HTT, KLF6, PACSIN1, PRKCZ, PRPF40A, ROCK1, SP1, SYNJ1, TARDBP

Column: supp_gr.182444.114_Supplemental_Target_List.xlsx-Tabelle1-Unnamed_3
Caption: Supplemental Material
Genes (31): ATP5F1B, ATXN1, CASP6, CFLAR, CRMP1, DNAJB1, DNAJB6, DNM1, DPYSL2, DPYSL3, DPYSL4, DPYSL5, EIF4A2, GIT1, HDAC1, HMGA1, HMGB1, HMGB2, HSF1, HSF2, HSPA1A, HTT, KLF6, PACSIN1, PRKCZ, PRPF40A, ROCK1, RPL13A, SP1, SYNJ1, TARDBP

Column: supp_gr.182444.114_Supplemental_Tables_S1-S12.xls-Table_S2A-Unnamed_1
Caption: Supplemental Material
Genes (502): ABL1, ACTA1, ACTB, ADRB1, AHR, AKT1, AKTIP, ALDOA, AMPH, ANXA1, ANXA6, AP2A1, AP2A2, APEX1, APLP1, APP, AR, ASH2L, ATN1, ATXN1, ATXN3, AURKA, BARD1, BCAP31, BCAR1, BCL2, BCL2L1, BCL3, BCL6, BCR, BID, BIN1, BIRC5, BLM, BMPR2, BMX, BRCA1, BRD7, BRF1, BRMS1, BRMS1L, CAMK4, CARM1, CASP1, CASP10, CASP3, CASP4, CASP6, CASP7, CASP8, CASP9, CAST, CAV2, CBFA2T2, CBL, CBLB, CBLC, CBS, CBX5, CCNH, CCT5, CD59, CDC42, CDH1, CDK11A, CDK11B, CDKN1A, CDKN1B, CEACAM1, CEBPB, CEP126, CFLAR, CHD3, CHEK1, CHUK, CLTA, CLTB, CLTC, CREB1, CREBBP, CREM, CRIPT, CRK, CRMP1, CSF1R, CSK, CSNK2A1, CTBP1, CTNNB1, DACH1, DAXX, DCTN1, DDX20, DDX5, DHX9, DISC1, DLG4, DNAJA3, DNALI1, DNM1, DOK2, DPYSL2, DRAP1, DYNLL1, E2F1, ECH1, EEF1G, EEF2, EGF, EGFR, EGR1, EIF2AK2, EIF2S1, ELF3, ELK1, ELP1, EP300, EPB41, EPHA2, EPHB2, EPPK1, EPS15, ERBB2, ERBB3, ERBB4, ESR1, ESR2, ETS1, ETS2, ETV6, F8A1, FAS, FASLG, FEZ1, FGFR1, FHL2, FICD, FLII, FN1, FOS, FOXO1, FOXO4, FYN, GAB1, GAB2, GABPA, GADD45G, GAPDH, GATA1, GIT1, GPRASP2, GPS2, GRB10, GRB2, GRB7, GRIN1, GRM1, GSK3B, GSN, GSTK1, GSTP1, GTF2A1, GTF2A2, GTF2B, GTF3A, H2BC21, H3-4, H4C16, HABP4, HAP1, HBP1, HCFC1, HDAC1, HDAC2, HDAC3, HDAC9, HEY2, HGS, HIF1A, HIP1, HIP1R, HIPK1, HIPK2, HMGA1, HMGB1, HNF4A, HNRNPF, HNRNPH1, HNRNPK, HRAS, HSF1, HSP90AA1, HSP90AB1, HSPA1A, HSPA5, HSPA8, HSPA9, HSPB1, HSPD1, HTT, HYPK, IFT57, IKBKB, IKBKE, IKZF1, IKZF3, IKZF4, IL18, IMMT, IMPDH2, ING1, ING5, IRAK1, IRF3, IRF7, IRS1, ITGB3, JAK2, JUN, KAT2A, KAT2B, KAT5, KDR, KHDRBS1, KIF15, KIT, KLF4, KLF6, KPNA2, KPNB1, KRT18, KRT7, KRT8, LMNA, LMNB1, LRIF1, LUC7L2, LYN, MAGEA2, MAP1A, MAP1LC3A, MAP2K4, MAP3K1, MAP3K10, MAP3K14, MAP4K1, MAPK1, MAPK11, MAPK12, MAPK3, MAPK8, MAPT, MBD2, MCC, MDC1, MDM2, MDM4, MECOM, MECP2, MED31, MEF2A, MET, MST1R, MSX1, MTA1, MTSS1, MUC1, MXD1, MYBL2, MYC, MYOD1, NCK1, NCOA1, NCOA2, NCOA3, NCOA6, NCOR1, NCOR2, NEDD4, NEDD8, NEFL, NFE2L2, NFKBIA, NFYA, NFYB, NOS1, NOS3, NPM1, NR3C1, NTRK1, NUCLEOLIN, NUP98, OGT, OPTN, PABPC4, PACSIN1, PAG1, PAK1, PAK2, PARP1, PAX5, PCMT1, PDCD2, PDCD7, PDE6G, PDGFRB, PFN2, PHB1, PHF12, PIAS1, PIAS3, PIAS4, PIK3C2B, PIK3R1, PIK3R2, PKN2, PLA2G4A, PLCG1, PLD2, PLEC, PML, POLR2A, POU2F1, POU2F2, PPL, PPP1R13L, PPP2CA, PPP3CA, PRKACA, PRKAR1A, PRKCA, PRKCD, PRKCQ, PRKCZ, PRKDC, PRKN, PRPF40A, PRPF40B, PSEN1, PSEN2, PSME3, PTEN, PTK2, PTK2B, PTMA, PTN, PTPN1, PTPN11, PTPN6, PTPRC, PTTG1, PXN, RAC1, RACK1, RAD51, RASA1, RB1, RBBP4, RBBP7, RBP1, REL, RELA, REST, RIF1, RIPK2, ROCK1, RPA2, RPS6KA1, RUNX1T1, RUVBL1, RXRA, S100A6, SAP30, SATB1, SCAMP1, SERBP1, SETD2, SETDB1, SF1, SF3A1, SH3GL1, SH3GL3, SH3GLB1, SH3KBP1, SHC1, SHC3, SIN3A, SIN3B, SIRT1, SKI, SKIL, SLC25A3, SLC2A1, SMAD1, SMAD2, SMAD3, SMAD4, SMAD7, SNIP1, SNRPD2, SOCS1, SOCS3, SOS1, SOS2, SOX10, SP1, SP3, SPI1, SPIB, SPTAN1, SPTBN1, SRC, SREBF1, SREBF2, SRF, SRP72, STAT1, STAT3, STAT5A, STAT5B, STAU1, STK4, SUMO1, SUMO3, SYK, SYMPK, SYN1, SYNJ1, TADA3, TAF1, TAF10, TAF11, TAF12, TAF1A, TAF1B, TAF1C, TAF2, TAF4, TAF5, TAF9, TAL1, TAOK2, TBP, TCERG1, TDG, TERT, TFAP2A, TGM2, THRB, TJP1, TLR10, TNFRSF1A, TNK2, TOP1, TOP2A, TOP2B, TOPORS, TP53, TP63, TP73, TPH1, TPR, TRAF1, TRAF6, TRAM2, TRIP10, TRIP4, TUBA1A, TUBA4A, TUBB, TUBB2A, U2AF2, UBB, UBE2I, UBE2K, UBE4B, UBTF, UTP14A, VAV1, VAV2, VAV3, VCL, VHL, VIM, WAS, WASF2, WASL, WRN, WT1, XIAP, XRCC6, YBX1, YES1, YWHAE, YWHAG, YWHAH, YWHAZ, YY1, ZAP70, ZBTB16, ZDHHC17, ZHX1

Column: supp_gr.182444.114_Supplemental_Tables_S1-S12.xls-Table_S2B-Unnamed_1
Caption: Supplemental Material
Genes (336): ABL1, ACTA1, ACTB, ADRB1, AHR, AKT1, ALDOA, AMPH, ANXA1, ANXA6, AP2A1, AP2A2, APEX1, APLP1, APP, AR, ASH2L, ATN1, ATXN1, AURKA, BARD1, BCL2, BCL2L1, BCL3, BCL6, BCR, BID, BIN1, BIRC5, BLM, BMPR2, BMX, BRCA1, BRD7, BRF1, BRMS1, CAMK4, CASP1, CASP3, CASP4, CASP6, CASP7, CASP8, CAST, CAV2, CBFA2T2, CBL, CBLB, CCNH, CD59, CDC42, CDH1, CDKN1A, CDKN1B, CEACAM1, CEBPB, CEP126, CHD3, CHEK1, CHUK, CLTA, CLTB, CLTC, CREB1, CREBBP, CREM, CRIPT, CRK, CRMP1, CSF1R, CSK, CSNK2A1, CTBP1, CTNNB1, DACH1, DAXX, DCTN1, DDX20, DDX5, DHX9, DISC1, DLG4, DNM1, DPYSL2, DYNLL1, E2F1, ECH1, EEF1G, EEF2, EGF, EGFR, EGR1, EIF2AK2, ELK1, ELP1, EP300, EPB41, EPHA2, EPHB2, ERBB2, ERBB3, ESR1, ESR2, ETS1, ETS2, ETV6, F8A1, FAS, FASLG, FEZ1, FGFR1, FLII, FN1, FOS, GAB1, GABPA, GADD45G, GAPDH, GIT1, GPS2, GRB2, GRIN1, GRM1, GSK3B, GSTP1, GTF2A1, GTF2A2, GTF2B, GTF3A, H2BC21, H3-4, HAP1, HCFC1, HDAC1, HDAC2, HDAC3, HDAC9, HEY2, HIF1A, HIP1, HMGA1, HMGB1, HNF4A, HNRNPH1, HNRNPK, HRAS, HSF1, HSP90AA1, HSP90AB1, HSPA1A, HSPA5, HSPA8, HSPA9, HSPD1, HTT, IKBKB, IKZF1, IKZF3, IMMT, IMPDH2, ING1, IRAK1, IRF3, IRF7, ITGB3, JUN, KAT5, KDR, KIF15, KIT, KLF6, KPNA2, KPNB1, LRIF1, LUC7L2, LYN, MAGEA2, MAP1A, MAP3K1, MAP3K10, MAPK1, MAPK11, MAPK3, MAPK8, MAPT, MBD2, MCC, MDM2, MDM4, MECP2, MEF2A, MSX1, MXD1, MYBL2, MYC, MYOD1, NCK1, NCOR1, NEDD8, NEFL, NFKBIA, NFYA, NFYB, NOS3, NPM1, NR3C1, NTRK1, NUCLEOLIN, NUP98, OGT, PABPC4, PAK2, PARP1, PAX5, PDCD2, PDCD7, PDE6G, PDGFRB, PFN2, PHB1, PIAS1, PIAS3, PIAS4, PIK3R1, PLCG1, PML, POLR2A, POU2F1, POU2F2, PPP2CA, PRKACA, PRKAR1A, PRKCA, PRKCZ, PRKDC, PRKN, PRPF40A, PTEN, PTK2, PTK2B, PTMA, PTN, PTPRC, PXN, RACK1, RAD51, RASA1, RB1, RBBP4, RBBP7, RBP1, REL, RELA, REST, RIF1, RUNX1T1, RXRA, SAP30, SERBP1, SETDB1, SF1, SF3A1, SH3GL1, SH3GL3, SHC1, SIN3A, SIN3B, SKI, SKIL, SLC2A1, SMAD1, SMAD2, SMAD3, SMAD4, SMAD7, SOS1, SOX10, SP1, SP3, SPI1, SPIB, SPTBN1, SRC, SREBF1, SREBF2, STAU1, STK4, SUMO1, SUMO3, SYMPK, SYNJ1, TADA3, TAF1, TAF10, TAF11, TAF12, TAF2, TAF4, TAF5, TAF9, TAL1, TAOK2, TBP, TCERG1, TDG, TFAP2A, TGM2, THRB, TJP1, TNFRSF1A, TOP1, TOP2A, TOP2B, TP53, TPH1, TPR, TUBA1A, U2AF2, UBE2I, UBE2K, UTP14A, VAV1, VCL, VIM, WAS, WASF2, WASL, XIAP, XRCC6, YBX1, YWHAG, YWHAZ, YY1, ZAP70, ZBTB16, ZHX1

Column: supp_gr.182444.114_Supplemental_Tables_S1-S12.xls-Table_S2B-Unnamed_3
Caption: Supplemental Material
Genes (422): AKT1, AKTIP, AMPH, AP2A2, AR, ASH2L, ATN1, ATXN1, ATXN3, AURKA, BCAP31, BCAR1, BIN1, BRCA1, BRD7, BRMS1, BRMS1L, CARM1, CASP1, CASP10, CASP3, CASP4, CASP6, CASP8, CASP9, CBLC, CBS, CBX5, CCNH, CCT5, CDC42, CDH1, CDK11A, CDK11B, CDKN1A, CDKN1B, CEP126, CFLAR, CHD3, CHEK1, CHUK, CREB1, CREBBP, CREM, CRIPT, CRMP1, CSK, CSNK2A1, CTBP1, CTNNB1, DACH1, DAXX, DCTN1, DDX20, DDX5, DISC1, DLG4, DNAJA3, DNALI1, DNM1, DOK2, DPYSL2, DRAP1, DYNLL1, E2F1, ECH1, EEF1G, EGFR, EGR1, EIF2AK2, EIF2S1, ELF3, ELK1, ELP1, EP300, EPB41, EPHA2, EPPK1, EPS15, ERBB2, ERBB3, ERBB4, ESR1, ESR2, ETS1, ETS2, F8A1, FEZ1, FGFR1, FHL2, FICD, FOXO1, FOXO4, FYN, GAB1, GAB2, GABPA, GADD45G, GAPDH, GATA1, GIT1, GPRASP2, GRB10, GRB2, GRB7, GRIN1, GRM1, GSK3B, GSN, GSTK1, GSTP1, GTF2B, H2BC21, H3-4, H4C16, HABP4, HAP1, HBP1, HDAC1, HDAC2, HDAC3, HDAC9, HEY2, HGS, HIF1A, HIP1, HIP1R, HIPK1, HIPK2, HMGA1, HMGB1, HNF4A, HNRNPF, HNRNPH1, HNRNPK, HRAS, HSF1, HSP90AA1, HSP90AB1, HSPA5, HSPA8, HSPA9, HSPB1, HSPD1, HYPK, IFT57, IKBKB, IKBKE, IKZF1, IKZF3, IKZF4, IL18, IMMT, IMPDH2, ING5, IRAK1, IRF3, IRF7, IRS1, ITGB3, JAK2, JUN, KAT2A, KAT2B, KAT5, KDR, KHDRBS1, KIF15, KIT, KLF4, KPNA2, KPNB1, KRT18, KRT7, KRT8, LMNA, LMNB1, LRIF1, LUC7L2, LYN, MAGEA2, MAP1A, MAP1LC3A, MAP2K4, MAP3K1, MAP3K10, MAP3K14, MAP4K1, MAPK1, MAPK12, MAPK8, MAPT, MBD2, MCC, MDC1, MDM2, MDM4, MECOM, MED31, MEF2A, MET, MST1R, MSX1, MTA1, MTSS1, MUC1, MYBL2, MYC, MYOD1, NCK1, NCOA1, NCOA2, NCOA3, NCOA6, NCOR1, NCOR2, NEDD4, NEDD8, NEFL, NFE2L2, NOS1, NOS3, NPM1, NR3C1, NTRK1, NUCLEOLIN, NUP98, OGT, OPTN, PACSIN1, PAG1, PAK1, PAK2, PAX5, PCMT1, PDCD7, PDE6G, PDGFRB, PFN2, PHB1, PHF12, PIAS1, PIAS3, PIAS4, PIK3C2B, PIK3R1, PIK3R2, PKN2, PLA2G4A, PLCG1, PLD2, PLEC, PML, POLR2A, POU2F1, POU2F2, PPL, PPP1R13L, PPP2CA, PPP3CA, PRKACA, PRKAR1A, PRKCA, PRKCD, PRKCQ, PRKCZ, PRKDC, PRKN, PRPF40A, PRPF40B, PSEN1, PSEN2, PSME3, PTEN, PTK2, PTK2B, PTMA, PTN, PTPN1, PTPN11, PTPN6, PTPRC, PTTG1, PXN, RAC1, RACK1, RAD51, RASA1, RB1, RBBP4, RBBP7, REL, RELA, REST, RIF1, RIPK2, ROCK1, RPA2, RPS6KA1, RUVBL1, S100A6, SAP30, SATB1, SCAMP1, SERBP1, SETD2, SF3A1, SH3GL1, SH3GL3, SH3GLB1, SH3KBP1, SHC1, SHC3, SIN3A, SIN3B, SIRT1, SKIL, SLC25A3, SLC2A1, SMAD1, SMAD2, SMAD3, SMAD4, SMAD7, SNIP1, SNRPD2, SOCS1, SOCS3, SOS1, SOS2, SP1, SP3, SPI1, SPIB, SPTAN1, SPTBN1, SRC, SREBF1, SREBF2, SRF, SRP72, STAT1, STAT3, STAT5A, STAT5B, STAU1, STK4, SUMO1, SUMO3, SYK, SYMPK, SYN1, SYNJ1, TADA3, TAF10, TAF11, TAF12, TAF1A, TAF1B, TAF1C, TAF4, TAF5, TAF9, TAL1, TAOK2, TBP, TCERG1, TDG, TERT, TFAP2A, TGM2, TJP1, TLR10, TNFRSF1A, TNK2, TOP1, TOPORS, TP53, TP63, TP73, TPH1, TPR, TRAF1, TRAF6, TRAM2, TRIP10, TRIP4, TUBA1A, TUBA4A, TUBB, TUBB2A, U2AF2, UBB, UBE2I, UBE2K, UBE4B, UBTF, UTP14A, VAV1, VAV2, VAV3, VCL, VHL, VIM, WAS, WASF2, WASL, WRN, WT1, XIAP, XRCC6, YBX1, YES1, YWHAE, YWHAG, YWHAH, YWHAZ, YY1, ZAP70, ZBTB16, ZDHHC17, ZHX1

Column: supp_gr.182444.114_Supplemental_Tables_S1-S12.xls-Table_S4A-Unnamed_1
Caption: Supplemental Material
Genes (87): ACTB, AHR, AKTIP, AMPH, ANXA1, AURKA, BIN1, CASP1, CASP4, CASP6, CASP7, CASP8, CAST, CCT5, CDH1, CDK11B, CDKN1A, CEBPB, CFLAR, CRMP1, DCTN1, DDX5, DNM1, DPYSL2, ECH1, EEF1G, EEF2, FEZ1, FN1, GSTK1, GSTP1, HDAC1, HIF1A, HMGA1, HSF1, HTT, ING1, JUN, KLF4, KLF6, KRT18, LMNA, MAPT, MYC, MYOD1, NFE2L2, NFKBIA, NFYA, NPM1, NUCLEOLIN, NUP98, PACSIN1, PAK1, PFN2, PHB1, PRKCZ, PRPF40A, PTEN, PTN, PXN, RBBP4, RELA, RIPK2, ROCK1, SF3A1, SH3GLB1, SHC1, SOX10, SP1, SP3, SYN1, SYNJ1, TGM2, TOP1, TOP2A, TP53, TPR, TUBB2A, UBE2I, VAV1, VCL, VIM, WASF2, XRCC6, YBX1, YY1, ZHX1

Column: supp_gr.182444.114_Supplemental_Tables_S1-S12.xls-Table_S4B-Unnamed_1
Caption: Supplemental Material
Genes (59): ACTB, AHR, AMPH, ANXA1, AURKA, BIN1, CASP1, CASP4, CASP6, CASP7, CAST, CDH1, CDKN1A, CEBPB, CRMP1, DCTN1, DDX5, DNM1, ECH1, EEF2, FN1, GSTP1, HDAC1, HIF1A, HMGA1, HTT, ING1, JUN, KLF6, MYC, MYOD1, NFKBIA, NFYA, NPM1, NUCLEOLIN, NUP98, PFN2, PHB1, PRKCZ, PTEN, PTN, PXN, RBBP4, RELA, SHC1, SOX10, SP1, SP3, SYNJ1, TGM2, TOP1, TOP2A, TP53, UBE2I, VCL, WASF2, XRCC6, YBX1, ZHX1

Column: supp_gr.182444.114_Supplemental_Tables_S1-S12.xls-Table_S4B-Unnamed_3
Caption: Supplemental Material
Genes (43): AKTIP, CASP1, CASP8, CCT5, CDK11B, CFLAR, DCTN1, DPYSL2, EEF1G, FEZ1, GSTK1, HSF1, HTT, KLF4, KRT18, LMNA, MAPT, MYC, NFE2L2, PACSIN1, PAK1, PFN2, PRKCZ, PRPF40A, PXN, RIPK2, ROCK1, SF3A1, SH3GLB1, SP1, SP3, SYN1, TGM2, TOP1, TP53, TPR, TUBB2A, UBE2I, VAV1, VIM, XRCC6, YY1, ZHX1

Column: supp_gr.182444.114_Supplemental_Tables_S1-S12.xls-Table_S6A-Unnamed_1
Caption: Supplemental Material
Genes (65): AKTIP, AURKA, CASP1, CASP6, CASP7, CASP8, CAST, CCT5, CDK11B, CFLAR, CRMP1, DCTN1, DDX5, DNM1, DPYSL2, EEF2, FN1, GSTK1, HDAC1, HIF1A, HMGA1, HSF1, HTT, ING1, JUN, KLF4, KLF6, KRT18, MAPT, MYC, MYOD1, NFYA, NPM1, NUCLEOLIN, NUP98, PACSIN1, PAK1, PFN2, PHB1, PRKCZ, PRPF40A, PTEN, PXN, RBBP4, RIPK2, ROCK1, SF3A1, SHC1, SOX10, SP1, SP3, SYN1, SYNJ1, TOP1, TOP2A, TP53, TPR, UBE2I, VAV1, VCL, VIM, XRCC6, YBX1, YY1, ZHX1

Column: supp_gr.182444.114_Supplemental_Tables_S1-S12.xls-Table_S6B-Unnamed_1
Caption: Supplemental Material
Genes (41): AURKA, CASP1, CASP6, CASP7, CAST, CRMP1, DCTN1, DDX5, DNM1, EEF2, FN1, HDAC1, HIF1A, HMGA1, HTT, ING1, JUN, KLF6, MYC, MYOD1, NFYA, NPM1, NUCLEOLIN, NUP98, PFN2, PHB1, PTEN, RBBP4, SHC1, SOX10, SP1, SP3, SYNJ1, TOP1, TOP2A, TP53, UBE2I, VCL, XRCC6, YBX1, ZHX1

Column: supp_gr.182444.114_Supplemental_Tables_S1-S12.xls-Table_S6B-Unnamed_3
Caption: Supplemental Material
Genes (35): AKTIP, CASP1, CASP8, CCT5, CDK11B, CFLAR, DCTN1, DPYSL2, GSTK1, HSF1, HTT, KLF4, KRT18, MAPT, MYC, PACSIN1, PAK1, PFN2, PRKCZ, PRPF40A, PXN, RIPK2, ROCK1, SF3A1, SP1, SP3, SYN1, TOP1, TP53, TPR, UBE2I, VAV1, VIM, YY1, ZHX1

Column: supp_gr.182444.114_Supplemental_Tables_S1-S12.xls-Table_S7-Unnamed_1
Caption: Supplemental Material
Genes (1968): AAK1, AAMDC, AAR2, AARSD1, ABHD4, ABI2, ABL1, ABLIM2, ACAA1, ACACB, ACAD11, ACAP3, ACOT7, ACSS1, ACSS3, ACTL6B, ACTMAP, ACTN1, ACTN2, ACTR3B, ACVR1B, ACVR2B, ACYP2, ADAM23, ADAMTS3, ADAMTSL3, ADARB1, ADCY2, ADCY3, ADCY5, ADCY9, ADCYAP1R1, ADD2, ADD3, ADGRB2, ADGRB3, ADGRL1, ADGRL2, ADIPOR1, ADIPOR2, ADIRF, ADISSP, ADK, ADORA2A, AEBP1, AFF1, AFF3, AGAP2, AGAP3, AGK, AGPAT3, AGT, AHCYL1, AHNAK, AK2, AKAP10, AKAP11, AKAP12, AKAP5, AKAP6, AKR1C1, AKR7A2, AKT2, AKT3, ALDH6A1, ALMS1, AMBN, AMER2, AMN1, AMOTL1, AMOTL2, AMPD2, AMZ2, ANAPC4, ANG, ANGPT1, ANKRD34A, ANKRD35, ANKRD44, ANKS6, ANO3, ANP32B, ANTKMT, ANTXR2, ANXA6, AP1AR, AP1S1, AP2A1, AP3B2, AP3S1, AP4S1, APBA3, APLNR, APMAP, APOL5, APOO, AQP1, ARAF, ARF3, ARF5, ARHGAP19, ARHGAP20, ARHGAP26, ARHGAP32, ARHGAP4, ARHGAP44, ARHGAP5, ARHGEF10, ARHGEF10L, ARHGEF17, ARHGEF26, ARHGEF4, ARHGEF6, ARHGEF7, ARHGEF9, ARID1A, ARID2, ARK2C, ARL1, ARL6, ARL6IP6, ARMC9, ARMCX2, ARMCX6, ARNT, ARPC2, ARPC4, ARPC5L, ARPP19, ARPP21, ARRB1, ARRDC2, ARV1, ASAH2B, ASAP2, ASCL1, ASPHD2, ASXL1, ATCAY, ATF7IP, ATL1, ATP1A1, ATP1A3, ATP2A2, ATP2B1, ATP2B2, ATP2B3, ATP2B4, ATP5F1B, ATP5F1D, ATP5MG, ATP5MJ, ATP6V0C, ATP6V0E1, ATP6V1D, ATP6V1F, ATP6V1G2, ATP6V1H, ATP8A2, ATRNL1, B3GAT2, B3GNT2, B4GALNT1, B4GALT6, BAG4, BAIAP2, BANP, BARD1, BASP1, BATF3, BAZ1A, BAZ2B, BBLN, BBOX1, BBX, BCL11A, BCL11B, BCL2, BCL2L11, BCL7A, BCL7B, BCL9, BCLAF1, BCR, BDH2, BEGAIN, BEND6, BEX1, BEX3, BEX5, BFSP1, BGN, BLCAP, BMP2K, BMP7, BOC, BOLA3, BPIFC, BRD3, BRSK2, BSN, BSPRY, BTBD10, BTBD7, BTBD8, BTBD9, BZW2, C19orf25, C1QTNF4, C1orf115, C1orf198, C1orf87, C2CD2L, C3, C4A, C4B, C5orf34, C6orf62, CA11, CA12, CACFD1, CACNA1A, CACNA1B, CACNA1D, CACNA1E, CACNA1F, CACNA1H, CACNA1I, CACNA2D3, CACNB2, CACNB3, CACNG3, CACNG4, CADM1, CADM3, CALB1, CALCOCO2, CALD1, CALM1, CALM3, CALN1, CALY, CAMK1D, CAMK1G, CAMK2B, CAMK2G, CAMK4, CAMKK1, CAMKK2, CAMKV, CAMSAP1, CAMTA1, CAMTA2, CAP2, CAPN2, CAPRIN1, CARMIL2, CARNMT1, CASC3, CASP6, CAST, CAVIN1, CBARP, CBFA2T3, CBFB, CBL, CBX6, CBY1, CCDC13, CCDC136, CCDC3, CCDC34, CCDC50, CCDC85B, CCDC88C, CCDC9B, CCM2, CCNL2, CCNY, CCP110, CD200, CD63, CD81, CD99, CDC123, CDC14B, CDC16, CDC40, CDC42EP4, CDC42SE1, CDH12, CDH7, CDH8, CDIN1, CDK13, CDK16, CDK20, CDK3, CDK4, CDK5, CDK5R1, CDK5RAP2, CDKN1C, CDKN2D, CDO1, CDR2, CELF1, CELF2, CELF5, CEP15, CEP350, CFAP68, CFLAR, CGNL1, CGREF1, CHCHD10, CHCHD4, CHD2, CHD3, CHD7, CHIC2, CHM, CHRM1, CHST6, CHST7, CIB1, CIDEA, CISD1, CIT, CKAP4, CKMT1B, CLIC1, CLIP2, CLIP3, CLK2, CLPTM1, CLSTN3, CLU, CMTM3, CMTM6, CNFN, CNIH2, CNKSR2, CNPPD1, CNR1, CNST, CNTN4, CNTNAP1, CNTNAP3, COA6, COA8, COCH, COL6A1, COMMD3, COPS3, COQ6, CORO1C, CORO2B, COX15, COX4I1, COX6A1, COX7A2L, COX7C, COXFA4, CPLX1, CPLX2, CPNE4, CPNE5, CPQ, CRACDL, CREBL2, CRMP1, CRTAP, CRYM, CSF1, CSMD1, CSRP1, CSRP2, CST7, CTBP2, CTCFL, CTDSP1, CTDSP2, CTNND2, CTTN, CTXN1, CUX1, CX3CL1, CXXC5, CYB5B, CYBRD1, CYCS, CYFIP2, CYLD, CYP27A1, CYP2J2, CYP46A1, CYRIA, DAAM1, DAAM2, DAB2IP, DACH1, DACH2, DAG1, DAZAP1, DAZAP2, DBI, DBN1, DBT, DCAF12, DCAF6, DCAF8, DCLK1, DCLK3, DCLRE1C, DCP1B, DCPH1, DCTN3, DCX, DDA1, DDAH2, DDC, DDHD2, DDN, DDO, DDR1, DDR2, DDX23, DDX39A, DDX54, DDX59, DEAF1, DENND1B, DENND2A, DENND2B, DENND5A, DGAT2, DGKB, DGKH, DGKI, DHFR2, DIAPH2, DICER1, DIO2, DIP2A, DIPK2A, DIRAS2, DKK3, DLC1, DLG2, DLG4, DLG5, DLGAP1, DLGAP2, DLGAP3, DLGAP4, DLL1, DLL3, DLX6, DMTN, DMXL2, DNAAF5, DNAAF9, DNAJA2, DNAJB2, DNAJC1, DNAJC12, DNAJC19, DNAL4, DNALI1, DNM1, DNM1L, DOCK11, DOCK3, DOCK5, DOCK9, DOK6, DOP1B, DPF1, DPF3, DPP6, DPY19L2, DPY19L4, DPYSL3, DPYSL4, DRAP1, DRD1, DRD2, DTNA, DTNBP1, DTX3, DTX3L, DUSP14, DUSP8, DVL2, DYNC1I1, DYNC1LI2, DYNLT1, DYNLT3, EBF2, ECD, ECE1, ECHDC2, ECI1, EEF1A2, EEF1D, EFCAB14, EFEMP1, EFEMP2, EFHD1, EFNB3, EGR3, EGR4, EHD1, EIF3L, EIF4A2, EIF5A2, ELAPOR1, ELF1, ELF4, ELMOD1, ELOVL4, EMC1, EMC10, EML1, EML3, EMP2, EMP3, ENAH, ENC1, ENO2, ENSA, ENTPD2, ENTPD3, ENTPD6, ENTREP1, EPB41, EPB41L1, EPB41L4B, EPCAM, EPHB6, EPHX4, ERBB2, ERBIN, ERICH3, ERLIN2, ESCO1, ESD, ESPN, ESRP2, ESYT1, ETV1, EVI5, EVL, EXOC6, EXOSC4, EXOSC5, EXTL2, EYA1, EZH1, EZR, F12, F8A1, FADS1, FAIM2, FAM107A, FAM107B, FAM110B, FAM131A, FAM149A, FAM162A, FAM167A, FAM216A, FAM219B, FAM50A, FAM89B, FAR2, FARP1, FAT3, FAT4, FAXC, FBXL16, FBXL2, FBXL7, FBXO10, FBXO16, FBXO3, FBXO34, FBXO41, FBXO44, FBXO7, FBXO8, FBXW12, FBXW4, FCGRT, FCHO2, FCHSD2, FDFT1, FERMT2, FGD4, FGF1, FGF12, FGF13, FGF14, FGF9, FGFR1, FGFR3, FIG4, FIGN, FKBP11, FKBP1A, FKBP1B, FLNA, FLT4, FNBP1, FOCAD, FOXN3, FOXP1, FRAS1, FRMD6, FRY, FRYL, FSTL1, FTO, FUBP3, FUZ, FXYD7, FYCO1, FYRD1, G2E3, G6PC3, GAB2, GABARAPL1, GABBR1, GABRA1, GABRA4, GABRA5, GABRB2, GABRB3, GABRD, GABRG1, GABRG2, GAD1, GAD2, GALNT10, GALNT17, GAP43, GAREM1, GAS7, GASK1B, GATD1, GCC2, GCH1, GCN1, GDAP1, GDF1, GFAP, GFM2, GHITM, GID8, GJA1, GKAP1, GLCCI1, GLI3, GLIPR2, GLIS2, GLIS3, GLRB, GLRX3, GLRX5, GLS, GLS2, GLT1D1, GMEB2, GMPR, GNA13, GNAI3, GNAL, GNAO1, GNAS, GNB1, GNB5, GNG12, GNG3, GNG7, GNPTAB, GOLGA1, GOLIM4, GOLT1A, GOPC, GOT1, GP1BB, GPD1L, GPHN, GPI, GPR137C, GPR155, GPR6, GPR63, GPR85, GPR88, GRAMD2B, GRB2, GREM2, GRIA1, GRIA2, GRIA3, GRIN1, GRIN2A, GRM1, GRM5, GSKIP, GSTK1, GTF3C5, GUCA1A, GUCY1A1, GUCY1B1, GULP1, GUSB, GXYLT1, GYG2, H2BC21, H3-3A, HABP4, HACE1, HADHA, HAUS4, HAX1, HBP1, HCFC1R1, HCN2, HDAC1, HDAC4, HDGFL3, HEG1, HENMT1, HEPACAM, HEPH, HEPN1, HERC5, HES2, HES4, HES6, HEY1, HIBCH, HIGD1A, HINT1, HIP1, HIP1R, HIPK2, HIPK3, HIVEP2, HLF, HMG20B, HMGA1, HMOX2, HNRNPAB, HNRNPUL1, HOMER1, HOMER3, HOOK1, HOXA7, HOXC10, HOXD10, HPCA, HPCAL4, HPRT1, HPS3, HPS4, HRAS, HRH3, HS3ST4, HS3ST5, HS6ST2, HS6ST3, HSD17B7, HSDL2, HSPA12A, HSPB6, HSPB8, HSPBAP1, HSPBP1, HSPH1, HTR2C, HTR4, HYLS1, ICA1, ICAM5, ID3, ID4, IDS, IFI27L2, IFNGR1, IFNGR2, IFRD1, IGDCC4, IGF2R, IGFBPL1, IKBIP, IKBKB, IKZF2, IL17RB, IL17RD, IMPG1, INA, INHBB, INO80B, INPP4A, INPP4B, INPP5A, INPP5F, INPPL1, INSM1, INTS11, IQSEC1, IQSEC3, IRAG1, IRF2, IRF2BP2, IRF3, ITFG1, ITGA6, ITGA7, ITGAE, ITGB4, ITGB5, ITGB8, ITPKA, ITPKB, ITPR1, ITPR2, ITPRID2, ITSN1, ITSN2, JADE1, JAKMIP1, JCAD, JPH1, JPH3, JPH4, JPT1, JUP, KALRN, KANK1, KANK2, KAT6A, KATNA1, KATNB1, KATNIP, KCMF1, KCNA1, KCNA4, KCNAB1, KCNAB2, KCNB1, KCND2, KCNF1, KCNH2, KCNH3, KCNIP1, KCNIP2, KCNIP4, KCNJ4, KCNK1, KCNK2, KCNMA1, KCNN1, KCNQ2, KCNS2, KCNV1, KCTD1, KCTD15, KCTD16, KCTD17, KCTD20, KHDRBS2, KIAA0513, KIAA0930, KIAA1549L, KIAA2013, KIF1B, KIF2A, KIF3C, KIF5A, KIF5C, KIFC2, KL, KLC1, KLC2, KLF2, KLF6, KLHDC3, KLHL13, KLHL21, KLHL29, KLHL5, KMT2E, KMT5B, KRT222, KRTAP4-7, KRTCAP2, KSR1, KSR2, L1CAM, LAMA2, LAMB2, LAMP1, LAMP2, LAMP5, LAPTM4A, LARGE1, LATS2, LBR, LCAT, LCORL, LDB2, LDLRAD4, LDOC1, LEF1, LETMD1, LGALS1, LGALS3, LGALS8, LGALSL, LHFPL3, LHFPL4, LIFR, LIG4, LIN7B, LIX1, LLGL1, LMBR1, LMO3, LMO7, LNX1, LONRF2, LPCAT4, LPL, LPP, LRATD1, LRCH3, LRP10, LRP12, LRP3, LRP4, LRPAP1, LRRC49, LRRC4C, LRRC7, LRRC73, LRRC8A, LRRK2, LRRN1, LRRN3, LRRTM1, LRRTM2, LTBP1, LTBP3, LY6E, LY6G6C, LY6G6D, LYSMD2, LZTS1, MACF1, MACROD2, MAD1L1, MAF1, MAFK, MAGEE1, MAGEL2, MAL2, MAML2, MAN1A1, MANEAL, MAP1A, MAP1S, MAP2, MAP2K1, MAP2K4, MAP3K20, MAP4, MAP4K4, MAP7D2, MAPK1, MAPK8IP2, MAPK9, MAPKAPK2, MAPRE1, MAPRE3, MARCHF4, MARCHF8, MARCHF9, MARK4, MAST3, MAST4, MAT2A, MATK, MAX, MBD6, MCF2, MCM7, MDH1, MDH2, ME3, MECR, MED13L, MED25, MED28, MED31, MEGF10, METTL16, METTL17, METTL24, METTL26, METTL9, MGME1, MIA3, MIB2, MICU3, MID1IP1, MIF, MIF4GD, MINDY1, MINK1, MLC1, MLF2, MLLT11, MMD, MME, MN1, MOAP1, MOB3A, MORC4, MPC2, MPIG6B, MPP7, MPPE1, MPPED2, MPST, MRPL35, MRPL4, MRTFB, MSI2, MSL2, MT1F, MT1G, MT1H, MTA3, MTCL2, MTF1, MTHFD1, MTMR3, MTUS1, MUTYH, MXI1, MYBPC1, MYH10, MYL6B, MYLK, MYO10, MYO5A, MYOF, MYOT, MYRIP, MYT1L, NAB1, NADK2, NAGPA, NAP1L2, NASP, NBEA, NCAN, NCBP3, NCDN, NCEH1, NCOR2, NCS1, NDE1, NDEL1, NDFIP2, NDRG1, NDRG2, NDRG3, NDUFA8, NDUFAF2, NDUFB2, NDUFB5, NDUFB8, NDUFS3, NDUFS8, NEBL, NECAB1, NECAP1, NECAP2, NEDD4L, NEFL, NEFM, NEGR1, NEK7, NELFCD, NELL2, NEO1, NET1, NETO2, NEURL1, NF1, NFASC, NFATC1, NFIA, NFIB, NFIC, NFIX, NFKBIA, NGEF, NHLRC2, NIBAN2, NINJ1, NIPBL, NIPSNAP1, NLGN4X, NLN, NME1, NMNAT2, NOB1, NOL3, NOL4L, NOL8, NOMO2, NOMO3, NOS1, NOTCH1, NOTCH2, NPAS2, NPAS3, NPC2, NPL, NPM2, NPTN, NPTX1, NPY1R, NPY5R, NR2F1, NRGN, NRSN1, NRXN1, NRXN3, NSF, NSG1, NSG2, NSUN6, NT5C3B, NT5DC1, NTAN1, NTNG1, NTRK2, NTRK3, NUB1, NUCKS1, NUDT11, NUDT16, NUMA1, NUP188, NUP93, OARD1, OBSCN, OCIAD1, OFD1, OGDHL, OLA1, OMA1, ONECUT2, OPA1, OPRK1, OS9, OSBPL11, OSBPL8, OTOF, OTUB1, OTUD3, OTUD7B, OTULIN, OVOL2, OXCT1, P2RX5, PACS2, PACSIN1, PACSIN2, PAICS, PAIP1, PAK1, PAK2, PAK5, PAK6, PALLD, PAM, PAPLN, PARP12, PASK, PAX6, PBRM1, PBX3, PBXIP1, PCDH20, PCDH7, PCDH8, PCDH9, PCDHGC5, PCED1A, PCGF5, PCK1, PCLO, PCNT, PCP4, PCP4L1, PCSK1, PCSK1N, PCSK2, PCSK5, PCYT1A, PDE1B, PDE2A, PDE4DIP, PDK2, PDLIM2, PDLIM7, PDP1, PDPK1, PDXP, PDYN, PDZD2, PDZD4, PEG10, PEG3, PENK, PER3, PGBD5, PGLS, PGPEP1, PHACTR1, PHACTR2, PHACTR3, PHACTR4, PHF11, PHF19, PHF20L1, PHF21A, PHGDH, PHIP, PHLDA1, PHLDA3, PHLPP1, PHYHD1, PHYHIP, PHYKPL, PI4KA, PI4KB, PIANP, PIAS2, PIAS3, PIDD1, PIGV, PIK3CB, PIN1, PINK1, PISD, PJA1, PKIA, PKN2, PKP4, PLAAT4, PLCB1, PLCE1, PLCL2, PLD3, PLEKHB1, PLEKHB2, PLEKHO2, PLIN1, PLIN3, PLK2, PLP2, PLPP3, PLPPR2, PLPPR4, PLPPR5, PLSCR4, PLXNA2, PLXNA4, PLXNB1, PLXNB2, PLXND1, PMEPA1, PMP2, PNISR, PNKD, PNMA2, PNO1, POGZ, POLA1, POLR2H, POLR3K, POMT2, POU2F1, POU3F2, PPARA, PPFIA1, PPFIA4, PPFIBP1, PPIL2, PPM1J, PPME1, PPP1R14B, PPP1R16B, PPP1R1A, PPP1R1B, PPP1R7, PPP1R9A, PPP1R9B, PPP2R1A, PPP2R2B, PPP2R2C, PPP2R5D, PPP3CA, PPP3CB, PPP3R1, PPP4R1, PPP4R4, PRAG1, PRCP, PRDM16, PRDX6, PREPL, PREX1, PRICKLE3, PRKACB, PRKAG2, PRKAR1B, PRKAR2A, PRKAR2B, PRKCA, PRKCB, PRKCD, PRKCG, PRKCH, PRKCZ, PRKD2, PRKX, PRMT2, PRMT8, PRPF38A, PRPF40A, PRR11, PRR7, PRRT1, PRRT2, PSD, PSD3, PSMA3, PSMC3, PTAR1, PTBP1, PTDSS1, PTGES2, PTK2B, PTMA, PTMS, PTP4A2, PTPDC1, PTPN13, PTPN5, PTPRK, PTPRM, PTPRN, PTPRN2, PTPRR, PTPRT, PTTG1IP, PWWP2B, PXDC1, PXN, QKI, QNG1, QSER1, R3HDM1, RAB11FIP4, RAB13, RAB15, RAB26, RAB28, RAB29, RAB31, RAB34, RAB3A, RAB40B, RAB40C, RAB6A, RAB6B, RAB8A, RAB9B, RABEPK, RABL6, RAE1, RALGAPA2, RALGDS, RALY, RALYL, RAP1GAP, RAP1GAP2, RAP2B, RAPGEF3, RAPGEFL1, RARB, RARRES2, RASA3, RASD2, RASGRP1, RASGRP2, RASL10B, RASL12, RASSF4, RBFOX1, RBFOX2, RBFOX3, RBM17, RBM20, RBM28, RBM38, RBM6, RBMS1, RBMS3, RBP4, RBPJ, RBPMS, RCAN2, REEP1, REEP5, RELA, RELCH, REPS2, RERG, RFK, RFPL3, RFX4, RGMA, RGS14, RGS17, RGS3, RGS4, RGS7, RGS7BP, RGS8, RGS9, RHBDL2, RHOBTB2, RHOBTB3, RIC8B, RIMBP2, RIMS1, RIMS2, RIMS3, RIN2, RIN3, RIPOR1, RIPPLY2, RIT2, RLIG1, RMI1, RNASE4, RNASEH2B, RNF112, RNF113A, RNF130, RNF135, RNF150, RNF169, RNF175, RNF19A, RNF20, RNF208, RNF213, RNF41, RNF7, RNFT2, RNMT, RO60, ROBO2, ROBO3, ROCK1, ROCK2, RPF1, RPH3A, RPL15, RPL31, RPL4, RPP40, RRAS, RREB1, RRP8, RSU1, RTCB, RTEL1, RTN2, RUFY1, RUNDC1, RUNDC3A, RUNDC3B, RUNX1T1, RXRA, RXRG, RYK, RYR1, RYR2, S100A6, SACK1D, SACS, SALL1, SAMD5, SASH1, SCAF11, SCAMP1, SCAMP2, SCARB1, SCG3, SCG5, SCN2A, SCN2B, SCN3A, SCN3B, SCN4B, SCN8A, SCPEP1, SCRIB, SCRT1, SDC4, SDCBP, SDCCAG8, SDR16C5, SEC11A, SEC61A1, SELENBP1, SEMA6A, SEMA6B, SEPHS1, SEPTIN11, SEPTIN3, SEPTIN5, SEPTIN8, SEPTIN9, SERP2, SERPING1, SERTAD4, SETD2, SEZ6, SEZ6L2, SGIP1, SGPL1, SGPP2, SGSM2, SGTB, SH2D5, SH3BP2, SH3BP4, SH3GL2, SH3RF2, SHANK2, SHANK3, SHROOM1, SIPA1L1, SKP2, SLC12A5, SLC12A6, SLC13A5, SLC14A1, SLC16A10, SLC16A9, SLC1A1, SLC1A6, SLC22A16, SLC22A3, SLC25A12, SLC25A14, SLC25A22, SLC25A23, SLC25A29, SLC25A6, SLC27A1, SLC2A13, SLC32A1, SLC35D3, SLC35E1, SLC35F1, SLC35F3, SLC35F4, SLC39A11, SLC41A1, SLC41A3, SLC43A3, SLC44A1, SLC44A2, SLC45A1, SLC4A3, SLC4A8, SLC6A8, SLC7A2, SLC7A5, SLC7A6, SLC7A6OS, SLC8A1, SLC8A2, SLC9A1, SLC9A6, SLC9A7, SLCO3A1, SLFN5, SLIT2, SLITRK2, SLITRK3, SLITRK4, SLITRK5, SMAD2, SMAD5, SMAP2, SMARCC1, SMARCD3, SMC1A, SMIM12, SMOC1, SMOX, SMPD3, SNAP25, SNAP91, SNAPC5, SNCA, SNCB, SNN, SNRPN, SNTG1, SNURF, SNX10, SNX24, SNX5, SNX6, SNX7, SON, SORBS2, SORCS1, SORCS3, SORL1, SOWAHA, SOWAHC, SOX13, SOX2, SOX3, SOX5, SOX9, SP1, SPAG9, SPANXN2, SPANXN3, SPECC1L, SPEN, SPINT2, SPIRE1, SPOP, SPTB, SPTBN2, SPX, SRD5A1, SRM, SRPX, SRPX2, SRRM2, SSBP3, SSBP4, SSH3, SSPN, SSR1, SSX2IP, ST6GALNAC5, ST7L, ST8SIA3, STAG1, STAG2, STARD4, STAT2, STAT3, STAT4, STAU2, STBD1, STEAP2, STIM1, STK11, STK24, STK3, STK32C, STK38, STMN2, STMN3, STON2, STRBP, STRIP2, STRN4, STS, STX1B, STXBP1, STXBP5L, SUB1, SULT4A1, SUMO3, SUSD4, SV2A, SV2B, SV2C, SVIP, SVOP, SWAP70, SYN1, SYN2, SYNCRIP, SYNDIG1L, SYNE1, SYNGR3, SYNJ1, SYNM, SYNPO, SYNPO2, SYNPR, SYP, SYT1, SYT17, SYT3, SYT4, SYT5, SYT7, SYTL4, SYTL5, TAC1, TAF1, TAF4B, TAF9, TAGLN2, TAGLN3, TAL1, TANC2, TAOK1, TAPT1, TASOR, TAX1BP3, TBC1D2B, TBC1D9, TCAF1, TCEA1, TCF12, TCF4, TCF7, TCF7L2, TCHP, TECPR2, TENM2, TENT5A, TESC, TESPA1, TEX261, TFEB, TFIP11, TGFB1, TGFBR3, TGIF1, THAP9, THY1, TIAM2, TJAP1, TLN1, TLNRD1, TMBIM6, TMED10, TMEFF1, TMEM121B, TMEM130, TMEM131L, TMEM132D, TMEM144, TMEM158, TMEM170A, TMEM25, TMEM267, TMEM268, TMEM35A, TMEM45A, TMEM50A, TMEM54, TMEM59L, TMEM63C, TMEM70, TMOD1, TMPRSS5, TMT1A, TMTC1, TNC, TNIP1, TNIP2, TNPO1, TNPO2, TNRC6A, TNRC6C, TNS1, TNS2, TOB2, TOMM34, TOMM5, TOMM70, TP53INP1, TPBG, TPI1, TPM3, TPMT, TPST2, TRA, TRA2A, TRAF1, TRAFD1, TRAK1, TRAM1, TRANK1, TRERF1, TREX1, TRIB2, TRIM13, TRIM14, TRIM37, TRIM47, TRIM56, TRIOBP, TRIP6, TRMT13, TRPS1, TSPAN13, TSPAN14, TSPAN31, TSPAN7, TSPO, TSPOAP1, TSPYL1, TSPYL2, TSPYL4, TSPYL5, TST, TTC7A, TTLL3, TTYH3, TUBGCP4, TUG1, TULP3, TUSC3, TWSG1, TXNIP, UACA, UBALD2, UBE2B, UBE2M, UBE2Q1, UBE2T, UBL3, UBXN7, UCHL1, UCHL3, UGP2, UHRF1, ULK1, UNC119B, UNC13A, UNC79, UQCC1, UQCR10, URI1, UROS, USP2, USP25, USP34, USP40, USP47, USP54, UTP4, UTRN, UTS2, VAMP3, VANGL2, VCAN, VEZF1, VGLL4, VIRMA, VOPP1, VPS13A, VRK1, VSTM2A, WASF1, WASF2, WDR47, WDR5B, WDR6, WIPF3, WLS, WNK1, WSB1, WSCD2, WWC3, WWOX, WWTR1, XPO1, XRRA1, YAP1, YARS1, YES1, YKT6, YPEL1, YPEL5, YTHDC1, YWHAG, YWHAH, YWHAZ, ZBP1, ZBTB16, ZBTB20, ZBTB5, ZC3H11A, ZC3H12B, ZC3H12C, ZC3H7B, ZC3HAV1, ZCCHC24, ZDHHC23, ZFAND3, ZFAND6, ZFP36L1, ZFP41, ZFYVE21, ZFYVE26, ZHX2, ZHX3, ZIM2, ZMAT4, ZNF160, ZNF217, ZNF22, ZNF24, ZNF280B, ZNF302, ZNF365, ZNF385B, ZNF395, ZNF423, ZNF44, ZNF467, ZNF503, ZNF521, ZNF532, ZNF546, ZNF561, ZNF608, ZNF621, ZNF652, ZNF674, ZNF688, ZNF75A, ZNF766, ZNF804A, ZNRF1, ZSCAN22

Column: supp_gr.182444.114_Supplemental_Tables_S1-S12.xls-Table_S8A-Unnamed_1
Caption: Supplemental Material
Genes (14): CASP6, CFLAR, CRMP1, DNM1, HDAC1, HMGA1, HTT, KLF6, PACSIN1, PRKCZ, PRPF40A, ROCK1, SP1, SYNJ1

Column: supp_gr.182444.114_Supplemental_Tables_S1-S12.xls-Table_S8B-Unnamed_1
Caption: Supplemental Material
Genes (8): CASP6, CRMP1, DNM1, HDAC1, HMGA1, HTT, KLF6, SYNJ1

Column: supp_gr.182444.114_Supplemental_Tables_S1-S12.xls-Table_S8B-Unnamed_3
Caption: Supplemental Material
Genes (7): CFLAR, HTT, PACSIN1, PRKCZ, PRPF40A, ROCK1, SP1

Column: supp_gr.182444.114_Supplemental_Tables_S1-S12.xls-Table_S10A-Unnamed_1
Caption: Supplemental Material
Genes (58): ABL1, ANXA6, AP2A1, BCR, CASP6, CBL, CFLAR, CHD3, CRMP1, DLG4, DNAJA2, DNALI1, DNM1, ERBB2, F8A1, FGFR1, GAB2, GRB2, GRIN1, HABP4, HDAC1, HIP1, HIP1R, HMGA1, HRAS, HTT, KLF6, MAP1A, MAPK1, MED31, NEFL, NOS1, PACSIN1, PAK1, PIAS3, POU2F1, PPP3CA, PRKCA, PRKCZ, PRPF40A, PTK2B, RELA, ROCK1, RXRA, S100A6, SETD2, SMAD2, SP1, SUMO3, SYN1, SYNCRIP, SYNJ1, TAL1, TRAF1, WASF2, YES1, YWHAG, ZBTB16

Column: supp_gr.182444.114_Supplemental_Tables_S1-S12.xls-Table_S10B-Unnamed_1
Caption: Supplemental Material
Genes (30): ABL1, ANXA6, AP2A1, BCR, CASP6, CBL, CHD3, CRMP1, DLG4, DNM1, ERBB2, FGFR1, GRB2, GRIN1, HDAC1, HIP1, HMGA1, HTT, KLF6, MAPK1, PIAS3, POU2F1, PTK2B, RELA, RXRA, SMAD2, SP1, SYNJ1, WASF2, YWHAG

Column: supp_gr.182444.114_Supplemental_Tables_S1-S12.xls-Table_S10B-Unnamed_3
Caption: Supplemental Material
Genes (39): CFLAR, DNAJA2, DNALI1, ERBB2, F8A1, GAB2, GRB2, GRIN1, HABP4, HDAC1, HIP1, HIP1R, HRAS, HTT, MAP1A, MAPK1, MED31, NEFL, NOS1, PACSIN1, PAK1, PPP3CA, PRKCA, PRKCZ, PRPF40A, PTK2B, ROCK1, S100A6, SETD2, SP1, SUMO3, SYN1, SYNCRIP, SYNJ1, TAL1, TRAF1, WASF2, YES1, ZBTB16
